Gene lists read by software from the paper's tables and supplementary files (Rummagene). Names were converted to human gene symbols, whatever the organism studied; row order is not kept.

Genes (15): IL9, CXCL10, CCL5, IL5, IL6R, IL15, IL10, IL2, IL4, IL6, IL7, IL17A, IL13, CCL2, VEGFA
Column: 40942_2020_Article_222.nxml--Unnamed_0
Caption: for the level of VEGF between the preoperative (4885.11 ± 6052.57 pg/ml) and intraoperative (5**3**)  Intravitreal cytokine levels in the preoperative and intraoperative groupsIL-1βIL-1RaIL-2IL-4IL-5IL-6IL-7IL-8IL-9IL-10IL-12IL-13IL-15IL-17IP-10EotaxinFGF basicG-CSFGM-CSFIFN-γMCP-1MIP-1αMIP-1βPDGF bbRANTESTNF-αVEGF

Paper: PMC7278187
